Paper: PMC10984533 (part 1 of 5)
Gene lists read by software from the paper's tables and supplementary files (Rummagene). Names were converted to human gene symbols, whatever the organism studied; row order is not kept.

Column: pone.0301447.s004.xlsx-UAB30-specific-Supplemental_Table_1b
Genes (187): SPINK7, PTPN13, UBL7, CDC42EP4, LRIF1, TMPRSS11E, CASP9, ANKRD37, MXD1, RRN3, ACAP2, PLBD1, FGFBP1, S100A7A, AKT1S1, MB21D2, CDK5R1, SNX1, RPS14, ZC3H12A, SURF4, CCN1, SNX7, WASHC4, KLK12, MNT, EDEM3, EDN1, CYP4B1, MSL3, HSD11B2, MT2A, CFL1, OCIAD1, TAOK1, BCL7B, SLC2A1, N4BP2, VDR, TNFAIP3, ACKR3, GLO1, EEF1A1, KCTD5, VPS36, AKT1, RAPGEF2, OTUD1, SSBP3, TCOF1, TTC14, IGF2BP3, DAGLB, COMT, ZDHHC9, HDAC2, LTN1, USB1, FGGY, TSC22D4, FOS, RPS29, HIP1R, ID3, ANKRD36, TMEM40, RBM7, PRSS23, FOXQ1, FABP4, TBC1D9, CAPZB, S100A10, ARF1, ITPK1, HES2, AREG, SH3BP1, CYP4X1, SLC16A7, CXCL8, WDR36, PLK2, CRABP2, CEMIP2, STAM, TCF3, SPINK4, RAB11FIP2, VPS13A, KRT24, ADD1, ABR, MRC2, CDKN2A, DECR2, NDRG4, TLNRD1, HIPK1, ZFAND3, PCSK7, CHEK2, BICRA, WAPL, EGR1, PLD2, PI3, BBS10, PHLDA2, BIN2, ZNF654, FAM180A, BKGD, CUL2, ADRB2, N4BP2L2, DTYMK, PDPK1, GNPTG, ZFP36L1, TET2, GRPEL2, TMEM80, YJEFN3, AKR1C3, CHMP5, COL9A3, PSPH, CMTM6, FAM222A, PATL1, CD164L2, DAPK1, SPTBN1, RPS11, MUCL3, TIPE1, USP15, LOXL2, TBC1D23, TOB1, RO60, CCL28, COL1A1, STC2, BCL2L12, TAGLN, BCAR3, HES1, CCDC9B, SDHC, TMPRSS11D, GK5, PGLYRP4, CD244, PLEKHA1, SPRR1B, SRFBP1, NPHP4, TSEN34, STON2, NGDN, CTDSP2, DCT, TPST1, CFTR, TRIM4, FRMD8, DKK1, PPWD1, RDH16, EFNA5, CRNN, DDX60, IGFL1, DECR1, LY6D, AGR2, SORL1, ATP5IF1, NR4A1, LDLR, SLIT3, PYCR2, CES2, PLAUR, TRMT112

Column: pone.0301447.s004.xlsx-UAB110-specific-Supplemental_Table_1c
Genes (1815): SCRIB, LACC1, NTF4, LCE3C, STRADB, PPME1, VILL, NDRG2, PNPLA3, LPCAT1, MYH9, DDIAS, GNA13, TRIM7, KRT6B, CIRBP, KREMEN1, LEMD1, PPP1R3C, WNK1, RWDD1, EGR2, TMEM120B, TLE2, ZNF358, PPARA, BFSP1, COPZ2, POLB, APOL1, KLK13, DEGS2, ATAD3C, RAB25, FAM219B, TMEM132A, OS9, ALPK3, RAC1, NPM3, KGD4, RPL18A, EFHD2, NF2, TKFC, AURKC, C2orf92, CRCT1, PPP2R2D, RIPK3, NBR1, SH2B1, TAF6, GTPBP1, MEX3A, SLC35A3, ACAD9, PIP5K1A, HYAL4, FAM131A, CABLES1, USP53, PLEKHA3, ASPG, RNF121, CFAP57, RPS25, ATP5MK, SLC26A11, GNS, SRGAP1, GABRA3, ACHE, SCNN1B, DVL1, TTC27, GPAT4, TBC1D8, COL27A1, CCNA2, SF3A1, BBC3, SLC25A43, CUL3, LLGL2, MMEL1, MFAP1, APOBEC3F, LY6G6C, PHKA1, NAP1L4, PARD3B, ENTPD6, SLC6A15, ZNF85, GPANK1, ARF3, MUC3A, KLHL22, ARL4D, GNA11, OAZ2, RTL8A, RHBDF1, RILPL1, PSMB3, CLASRP, ZNF706, MARVELD1, IFI6, ARHGAP28, SSPN, IST1, RNASEL, PSME4, TTPAL, RALBP1, PTPN21, CIB1, GRAMD2B, HSPB1, CMC1, NME3, RETREG2, SLC25A5, ZNF35, BNIP3L, AKTIP, POGK, SLC75A1, MAF, SREK1IP1, NECTIN2, TMEM14A, ZNF555, RUSC2, SCAMP4, FOLR1, PTPN18, MGAT4A, DIP2C, PRDX6, NENF, ZSCAN2, LMO4, BTG2, VWA1, DYNLRB1, PPM1L, LSR, HPSE, C21orf91, NAA60, BMP1, DNAJC14, JDP2, RHBDF2, RUNDC3A, MMP9, PER1, GBA1, TTC1, NMB, DELE1, KLHL2, PHB2, ATF6, ADNP, TJAP1, SCN4B, HEPHL1, BRCC3, CDK7, GPLD1, ZNF185, CARM1, SGSM3, CNN2, GATB, SEC14L6, HINT1, CHMP4C, FBLIM1, FBXW4, PHYHD1, GLA, CEL, PITPNM2, MMP15, SNRPD2, ACSL3, SSR4, SLC16A1, CHP2, MINPP1, SFT2D2, SERPINB4, NFKBIE, FLOT1, MALT1, THYN1, C1orf35, DHRS4, COL16A1, DUSP18, C1orf21, ATP6V0E2, GLB1, KRT5, TMEM185A, GOT2, MIF4GD, SLC16A3, NOL7, NIPAL2, MPRIP, CAPS, PRKAG2, SMARCB1, SLC12A7, BET1L, ZYX, UACA, NAGK, COG8, ZNF552, LMNA, TIMM8A, B4GALNT3, MOB3C, HMGCR, DEAF1, ZNF417, MRPL39, UPF1, MPZL1, SFXN2, PTPRZ1, SLC27A1, COL22A1, PPOX, MCRS1, CASP4, YJU2B, PPP6R3, ABCD3, INTS10, R3HCC1, ST3GAL5, GNA14, RNF43, TMEM106B, PRKACA, CKS2, PGPEP1, HMOX1, ATF7IP2, LMF1, DEGS1, FAM217B, TRH, ZFYVE1, FTL, IL36B, RBMXL1, CHRNA9, EMB, ZNF219, LRRC37A3, FXYD5, ORMDL3, AHNAK2, MPI, AP3D1, ADGRE2, KRTCAP3, TMEM45B, PACS1, CAPN12, ACP3, USP32, SLC9A7, SQLE, MTF1, LCE1D, CDV3, GLMP, ACTR1B, IFT140, ZSWIM3, FUBP1, AKAP12, SMDT1, FRRS1, MAP2K6, KCTD15, GBP4, APOLD1, PIM1, KDM1B, BCAR1, DOCK4, LNX1, FLYWCH1, USP2, CNOT1, TAF13, BTG1, IMPA2, PLXNB2, RPL41, CCND2, ZNF428, KLF4, CWC27, IGFL3, ZG16B, PSMB9, CLSPN, ANXA3, TCF25, LCE2D, FAM25A, ARSF, STK16, HSD3B7, TRIM56, MAP1S, CASZ1, PERP, NFATC2, TRAK2, SMAD3, FCSK, PSMG1, ERP44, CHD1L, ASB1, NGFR, SH3RF1, LZTR1, CTXN1, PNLIPRP3, ZNF416, MVP, P4HTM, PIP5K1C, IGSF9B, ADPRH, ZNF688, SLC43A2, MIS18A, ZKSCAN5, YIPF3, RFX1, BMP2K, SLC25A23, SEPTIN11, HDGFL2, H3-3A, RAPGEF3, DUOXA2, SUMO2, CTSF, PFKL, C1QTNF6, ZNF22, ZNF618, ZKSCAN3, NEFL, GSR, ABCD1, RCCD1, ITFG1, CDC42EP5, ANOS1, EPS8L2, ATG16L2, DYNLL1, SIK2, TTLL7, INO80C, KIAA1671, STK36, NADK, LIN54, SLC9A9, UCP2, ICMT, C1QBP, PTN, RELT, TCEAL9, RNF135, SEPTIN7, LPAR1, LYPLA2, OSBPL6, FLRT3, PLA2G6, BPGM, CCDC71, PRDM1, SLC22A17, LCE1F, SH2D3A, UTP14A, PHTF2, ERG28, ELP1, TRIM45, KDF1, BCL2L10, MARK4, WDR75, PSEN1, CYBC1, TNIP1, SERPINB6, GNB1, ARLN, HEG1, NMNAT3, NUMA1, ZNF282, RAB15, SNX21, TRIM72, CD36, WFDC5, TRABD, MZT2A, RASA1, HMGCS1, TP53BP1, SACK1D, TRNP1, MCOLN3, TNFSF10, SLC40A1, SLC12A8, MKNK1, GLTP, RANBP17, MARCO, MYO1H, CAMK1D, CTNND1, UPK1A, GPNMB, TFPT, BIRC3, SPATA20, UBE2C, SRSF9, RBCK1, MUC15, PTK2B, CENPM, PMF1, TSPAN14, JOSD1, CA5B, ITGB7, ZBTB47, TMEM154, COX6B1, SPTBN2, RPL27, LENG8, CRAT, C2, SPEG, AKR1A1, SPRR2D, ANKRD9, CPA4, NDUFAF8, TMEM259, LANCL1, PACSIN2, TRIM2, TECR, TEF, SYT8, DMKN, PRXL2B, ZDHHC3, RNF152, BCO2, CEBPB, MXRA5, SIN3B, GTF2F2, RPS23, NPTN, COG1, POSTN, EBPL, NHSL3, SDR9C7, ADARB1, GUSB, CDK16, ZFYVE27, MED25, IL6R, SELENOI, MPHOSPH6, SYTL5, EML3, BANF1, RNF181, RHOQ, ALDH9A1, PIK3R3, KRT23, EGR3, WFDC12, METTL8, CALML3, DGCR2, ZNF770, CAPN15, GRINA, BEX2, CLEC2B, ESD, TAF15, ALOX5AP, NIPSNAP1, CUEDC1, KLK11, EIF4A3, OXR1, DSG2, KCNK7, RHOG, GSTA1, COPZ1, MAB21L3, SERPINB8, CNEP1R1, PRR12, PPP1R9B, PABPC1L, USP38, CNOT11, SMIM10L2A, GDNF, GRAMD1C, LPCAT4, ASCL2, SKI, XPOT, MAPK6, DDX10, NCOA7, SOWAHB, B3GNT7, SNTA1, SDHA, MXRA7, SLC9A8, RNF169, ZHX1, SLC22A3, FTH1, SIGIRR, HID1, GID4, WDR31, EDDM13, RFLNB, SETD1A, PTPRU, ACER1, TBC1D24, ELOVL1, PLA2G4F, RNF149, CNPY3, CASP3, ALDH6A1, FAM114A1, ANXA8, INPP5D, CRIPT, TGM1, GPHN, LETMD1, SAMD10, CBR1, BRAF, ZNF827, CRKL, MEN1, FBXL17, SGPL1, MEIS1, STIM1, CNNM3, FBXO28, BAG1, CYREN, HSD17B2, SFXN4, MET, NBEAL2, FAM89A, MREG, APOL6, NCMAP, CARD11, FSTL4, ZNF785, TNFSF15, TENT5B, ABCA12, FAM222B, NR6A1, CDC37, KYAT3, THSD4, TNFRSF14, THEM5, ATN1, WNT4, RHOBTB2, ZFYVE21, RNF213, ZDHHC16, ORAI3, CYTH2, PNPLA1, RPRD2, SNRNP200, HNRNPUL1, SLC44A4, ABCG4, ADAMTS9, ZNF750, ZDHHC2, RCN1, PRMT1, PHF12, OXCT1, TP53I11, ANKRD6, TRIM13, RNASE7, RNF115, MARK2, HYI, UCHL3, PPCDC, TOMM34, TLCD2, TAF4, NDUFB3, PAQR5, MUCL1, MYO9B, IFI35, IL36G, CYP3A5, PTK7, PPP1CB, ZNF276, RPS28, COMTD1, KLF8, OR5AN1, HYCC2, GRHL1, SESN2, DCAF7, SGSM2, ALDH16A1, SIGLEC15, PCCA, VWA5A, RALGDS, RAB21, SMIM22, KDSR, HEBP1, POLR2J, LCE2C, CKAP4, COL17A1, DENND4C, CTSB, AGPAT4, NPLOC4, OAS2, SPINK5, TIPE3, SERTAD1, SH3GLB1, ATP12A, SPRYD4, MMGT1, MAPKAP1, DHX32, CLN8, VSIG8, RAET1E, KPLCE, DSC2, NEFM, BRD2, LETM1, ZNF599, PPARD, ARRB2, PTGES2, NFKBIA, D2HGDH, GCH1, POLR3G, VGLL1, MRPS10, ARHGEF2, APPL2, LRATD1, TNNT1, TPP2, ZBTB24, ANKRD10, DCAF11, RPL23, MDFI, C11orf68, SMARCA2, RIT1, NDUFAF3, IRX3, ERC2, ARHGEF16, FRK, OCEL1, HEBP2, ARHGEF17, BICDL1, SRRM2, SERINC2, SF3B6, PLSCR1, DUSP14, SEC14L1, RPSA2, TPD52L2, CCDC30, ANKRD52, INSR, DNASE1L2, EIF1AD, MAP1LC3A, TMC8, CEBPA, FBXO9, KHSRP, RBIS, ALDH2, SLITRK6, TRIM25, CREG1, HSPG2, HS6ST2, MX2, SNAP23, PDLIM2, ALOX12, PYGB, ZFHX2, SCNN1A, ENDOD1, BLVRA, TUG1, SBF1, ACYP1, RNF220, TOX2, B4GALT2, CRYBG2, FLRT2, HEXIM1, ARHGEF4, CACNA2D1, FARP1, GRB7, MROH6, OSBPL3, MTRF1L, SMPD3, INSYN1, SLC38A10, ZNF432, ZNF768, ABCC1, LGALS7, PPP1R3F, ENAH, SLC12A6, SEC24D, ABHD5, RRAS2, TAPBP, NOCT, BTBD9, GADD45G, ARHGEF38, TRIM14, NHLRC3, IQSEC1, FLOT2, CPNE3, SERPINB3, UBQLN2, WTIP, STK38, MCOLN1, CNFN, PPP1R7, ARIH2, PDPN, SERPING1, TEP1, DTNBP1, TMEM175, COMMD4, CIAO2B, TBC1D12, NT5E, TRADD, CAMSAP2, TYR, DMBT1, SMIM43, ADAMTS15, SEMA4A, ELOC, NAALADL2, MAT2A, SNRPF, IPO4, TGM2, H6PD, KLHL24, DLG2, PIGZ, POU2F3, TYK2, HECW2, PTTG1IP, LCE2B, CYSRT1, PSORS1C1, CRYL1, ZNF675, ZNF101, IFT57, MX1, SNX33, MICU1, CTSV, IGF2BP2, EHMT2, DYRK2, LGALS8, TGFB1, VPS35L, SERTAD4, ALDH3A2, TMEM129, IL34, TPCN2, HERC6, NAA25, EPRS1, ITGA4, RELCH, UBC, SULF2, TLE5, HSH2D, PAFAH1B3, RBFA, ST3GAL4, COG5, CA6, PNPLA5, CYGB, UBL3, PDE9A, DRC11, LIPK, ORMDL1, DNAJB9, LCE3E, PNPLA6, MIEN1, MTAP, CHD3, ZC3H8, LY6K, SERPINB7, PYCARD, AGPAT3, TRPV3, XBP1, KCTD17, KLC1, POLR2A, CCDC57, TPX2, TMEM254, HSD17B4, TSHZ2, MED15, GPR37L1, DAG1, GNAI1, AJUBA, ZNF91, MAN2A2, CCDC125, GGNBP2, TLK2, PDLIM5, FLVCR2, LCE5A, HK1, THEM6, MRPL40, GOLPH3L, LRP8, FAM167A, KLHL26, ELL2, NIPSNAP2, MZT2B, PSMD7, B4GALT1, MCU, SH3PXD2B, VKORC1, MRPL18, APCDD1, PAQR3, ARL2BP, ZNF787, ITGB2, IARS1, KRT79, ENDOU, RMND5A, SLC26A9, TTC38, SHISA5, ZBTB16, ICAM3, LAMB1, STK35, CCL17, GRK2, ARFGEF3, SPIN4, CORO1B, SNX17, FYB1, MCRIP1, SNRPA, BCL9L, PARL, HIGD1A, IFITM10, RELL1, CREB3, C3orf52, SERPINB12, TUFT1, DCLK1, PATZ1, DBNDD1, LRRC8B, ALS2, BBOX1, RAD54B, GABRE, PLPP2, IFNK, IQCE, RFWD3, TCEA2, KPRP, CANT1, CHPT1, FOXE1, SHC2, RIOK1, TMPRSS11F, QSOX1, GPSM2, RUBCN, SPATS2L, IQSEC2, SLC10A6, CAPN2, C1orf74, MTCL2, RBP1, TC2N, RNF222, SLC16A6, WDR45, FAM53B, CNST, ARMCX1, CHADL, ITGAM, S100A9, AFAP1, TREX2, KRT14, DPM2, ZNF57, PTK6, AP1S3, CASC3, PID1, TGOLN2, RPUSD3, HSD17B12, NUPR1, HERPUD1, OSCP1, RBBP7, THBS3, ATP6V0E1, GAK, PLEKHA7, GDF11, HTR7, KRTDAP, FRMPD1, CLSTN2, LAMTOR3, PRR13, ZNF554, ZNF777, TUBD1, AKIRIN2, RDH12, BCL11B, ZNF843, SNX8, SCPEP1, TNIP2, EXOSC3, SCUBE2, MPP2, SCRN2, MAPK7, SF3A2, DAZAP2, FHIP2B, TBC1D1, GCNT2, RANBP9, ZBTB46, APBA1, XG, MANF, CDK2AP2, BCAS4, MICAL2, FAM13C, PIERCE1, CSRP2, UTP3, CNIH4, DDA1, RAI14, IKZF2, RHOT2, MOSPD2, WIPI2, BAIAP2L1, ZNF354A, ECHDC1, GLRX, DNAAF11, HPS1, TAOK3, FAM229A, UBXN4, TKT, SS18L2, DUSP7, GLCCI1, MAPK8IP3, ICA1, AMDHD1, CPNE1, BAALC, CCNL2, TNFRSF1A, EPHB4, CSNK1D, LEPROTL1, LRP4, ARL4A, BCL2L1, VLDLR, TK2, MYB, KCNN4, NDUFS2, MKNK2, OVOL1, OGFOD3, RGL2, MMP25, S100A11, SLC31A1, TLR1, TPPP, SLC28A3, BTBD2, DPM1, DPH7, PALMD, OTUD7B, ATP6V1B2, ITPRIP, ZNF862, FANK1, GPX2, FAM20C, TTC19, ARHGEF37, GJB6, SIAH2, DLX5, TCN1, WDR90, FCGRT, JUND, TINCR, RILP, PUDP, KLHL17, GNPDA1, RASGEF1B, PLS1, BHLHE41, ACADS, CNTN1, COX14, EMP2, FIBIN, CNKSR3, CEP170B, TESK1, KANSL3, TCN2, ZNF430, PPP1R3G, ANKRD22, TRIB1, CTSC, CREB3L2, ST14, ITGA6, PEA15, NRARP, CYP26B1, GOLM1, HAUS8, SLCO4A1, KLK6, SRSF5, MTX2, HMGCL, ADAM9, PGF, LNX2, ARRB1, CNPPD1, AP2A2, FEZ1, AMMECR1, MAPKBP1, IFT22, NUDT3, MRPS2, CUL9, SKAP2, GSAP, LCP1, SRRM3, GUCD1, FOXO4, ENTPD4, FBXO44, CCDC86, ZFAT, NSFL1C, RGS17, ERCC6L2, PPP1CC, SH3KBP1, ARHGEF3, TGFB1I1, TSGA10, RELA, PBXIP1, ASAP3, CPE, SPECC1L, RAB7B, KMT5C, PLIN5, STRA8, LORICRIN, PPDPF, GALR2, UBE2L6, GSTA4, DSC3, INTS13, SLC12A9, PALLD, C6orf120, CHML, KPTN, SPSB3, PARM1, HTRA1, ARG2, ARPC1A, PLIN4, RPL7L1, KIF20B, ARHGAP23, RNASET2, COX7A1, SRP19, ALS2CL, FBN2, WDR53, CIDEA, HGS, FCGR3B, AGFG2, CLCN5, KIAA0513, ZFP36L2, EPHA1, TXN, CLCA2, TMED9, DCTN6, AASS, CYCS, UBE4B, ATP6V1C2, PACS2, ACAD8, CSPG4, PLXNA3, DTX2, FCHO1, EREG, SND1, DHPS, LIN7C, KLHDC9, PCDH1, HOMER1, TXNDC9, TMEM238, RING1, ZBTB34, DCPS, KCNC4, PCSK4, SNX2, RANBP3, SPINT1, NKPD1, JADE2, IFNAR2, NTAN1, KNSTRN, ALDH1L1, C3, HDHD3, TPP1, FETUB, QSOX2, TUBB2A, MSMO1, GGA2, MED24, IFT27, CD151, PLEK2, GDPGP1, GLDN, WWTR1, SLC41A3, SEC11C, ZNF609, FHIP1A, PITPNM1, SLC25A15, UBAC2, CMKLR2, CCND1, MARCKSL1, PIGC, CARD14, STXBP2, GDAP1, RAB38, CLEC7A, TBX6, MAVS, TAF1C, RNF141, SLC29A3, INA, NMRK1, MBP, KCTD7, ZNF34, CNTNAP3, ZNF83, ABCB9, MRPL42, LYPD2, TMCO4, CCDC106, MPLKIP, ABLIM2, NUAK1, ARRDC3, ACAA2, SIPA1L2, MN1, HRK, SLC37A2, WDR41, RAB12, LARP4B, MCC, CDIN1, CA2, UFSP2, TBC1D22A, SMPDL3A, MMP14, SOX21, CTBP2, ACD, CORO1C, B3GNT2, ZBTB7C, PICALM, DEPTOR, SPRR4, GMPR2, GBE1, MFSD12, SERPINB5, SPRR1A, PLEKHF1, RBBP6, SLC1A5, CCL26, MISFA, RASGRP1, RIN3, PPP1R16A, TRPM1, ZRANB1, PGD, SNRPE, APOBEC3C, RAB20, CNKSR1, NANS, PREB, MAP2K5, CRLF3, NT5C3A, HAS3, YIPF2, PSG4, TBC1D10A, LRRC45, ZNF217, CSGALNACT1, ANXA8L1, SEPTIN6, MAFB, RIPOR3, S100A13, SYTL2, ATF3, PLOD1, IFNAR1, ASAP1, TEX2, PPP2CA, HYAL1, RPS27, TMEM45A, STARD13, CARD16, PSORS1C2, CRYZ, TRAPPC6A, RGS3, CCL22, TCF7L2, ETFDH, PARP10, LASP1NB, NR2C2, TLE1, ABCC4, CCND3, GTF3C6, GLB1L3, SDCBP, ZNF681, TMEM170B, F2RL1, ECHDC2, NEDD1, LRRC8C, SLC27A2, TGIF1, KLK5, TDP1, KRTAP5-2, MCUR1, DBI, TANGO2, HS3ST6, ZNF579, PARD6G, PPIB, ZNF528, CLDND1, TIMP3, ANKRD13A, TMEM214, ACVR2B, IFITM1, PEG10, GSTM4, ARL15, SH3GLB2, KRT80, COX15, LCOR, MLANA, ARID1A, B3GALT4, BASP1, PIN1, ST6GALNAC4, SLC68A1, VCF2, NR3C2, SLC35C1, MAP3K20, HDAC11, COX7B, SLC15A1, ISYNA1, RNF223, SYTL4, ELF5, SERPINE2, MRNIP, IMPA1, TBC1D25, CCDC69, C2CD4B, HSP90AA1, TRIP6, SPTSSA, MAGED2, MMP10, HLA-E, TMEM63A, ALG12, TMA7, TPRG1, PRKCE, ZNF48, ETFB, PINK1, NPR2, MKI67, ITSN2, FABP5, STARD5, NAA40, CAB39L, TNNI2, TMC6, GIPC1, PTPRS, HRNR, LYPD6B, MPIG6B, TRAPPC1, RASAL1, NOD2, DNAJC1, CCNQ, ALAS1, ASGR1, OASL, HSF1, FTSJ3, PPP1R12B, RPS18, PTCH1, PSAP, FAM89B, SEM1, RHOC, STK10, CEBPG, ZBTB48, PRKAB1, RPL30, HOOK2, PLAC8, DOCK9, THUMPD3, NOP9, KLC4, PELI1, PARP12, CCDC63, ACAA1, NDFIP2, AP1G1, OTULIN, OTX1, ATP10D, RPS6KA4, CCL24, MTHFD2L, RFTN1, SEC61G, MFN2, MRS2, RIPK4, FST, MGAT1, ECI1, CLMN, CDC20, B9D1, GSTK1, DAB2IP, KCNQ1, RNPEPL1, ASXL1, ZNF44, NCOR2, CWH43, TSLIG1, GJB2, BEX1, OSBPL7, PRSS12, ZNF687, LRRC47, SOX13, TTC21B, SLC44A1, ALDH3B2, GSDMA, SEMA7A, ROGDI, OLAH, CABYR, TWF2, EPCAM, RASSF7, BTBD3, LTBP3, ZNF575, ATP6V1F, ZNF461, FAM162A, DTX3L, PELI3, TM2D1, BNIPL, SLC9A1, FANCE, EXOC7, GOLGA4, PMS1, RETREG3, SLC49A3, CD82, CDKL5, PRMT2IP, GNB4, GATM, GPRIN2, ATP6V0A4, LRPAP1, RAP2A, DEXI, DENND3, SUMF1, PCBD2, CCNYL1, CTNNBIP1, UPF2, LHPP, CTDSP1, PCMTD2, CITED2, RERE, PLCE1, ESYT2, KDM4B, SPINK6, SIX5, DAPK2, ADGRL3, UBA7, LSP1, NELFA, PROCR, RRBP1, HMCES, FAM8A1, CTBP1, PPP2R2C, MVD, GBP6, HCK, GOLM2, LCE1E, TIFA, KCTD9, APLP2, IRAK2, AK1, PKIA, UTP4, NBL1, TRAM2, TAX1BP3, DDX6, TMEM184A, SHF, GRN, PDK3, PLA2G4D, GCNT4, PLXNA1, DRC4, LIMCH1, NDUFC1, DHX29, UQCRHL, GNG5, ATP5F1C, GGH, CMC2, POGLUT1, CTSS, PTBP1, DNAJB6, DNAJB12, DEFB1, EXD3, AGAP3, CGNL1, LSM5, KIF13B, CNTNAP3B, PSMD1, CLUH, FBXL6, WIPI1, AGBL5, ZNFX1, CHPF2, SPTAN1, C6orf136, LMF2, DUSP2, ASIC3, CXCL16, NABP1, FEZ2, CLDN17, FRY, IDI1, SPRYD7, TRIM38, ATXN7L3, FERMT1, GFER, ACP2, CALCRL, WWP2, PDLIM4, LYAR, URGCP, DNER, LXN, TRIM6, PPP1R26, MST1, PCYT2, HOXA10, LMNTD2, KCNJ15, TOB2, ANKRD36C, ETS1, CENPX, PLA2G3, C6orf132, SAMD9L, BCL2L15, REPS1, NACC2, NAGA, KIAA1586, ZCCHC3, MMRN2, HPGD, PPHLN1, AZI2, CCNH, ZNF468, HNRNPA0, ZNF319, MGLL, C5orf24, ATL3, C1GALT1, MLXIP, CLDN4, PRR15, PLAG1, SLC48A1, SPG7, USP11, TNK1, DCUN1D3, KAT7, CREG2, PLA2G2F, FOXA1, CTPS2, XPNPEP1, SRRT, KCNK5, CNBP, SEMA3C, UBE2N, PGM2L1, MSL2, TMC1, KDM4A, PACSIN3, RPS6KA2, NMU, JTB, MIMS2, MFAP5, FUT6, SPPL3, LGALSL, DAAM1, PSMA1, TRIM27, KHNYN, GPR137B, NALF2, RARA, LCE2A, SH2D4A, RHOV, PCSK9, FYN, PCGF2, POLR2J3, PSMC2, DHRS11, SCARB2, POMT2, EPHB2, MMP28

Column: pone.0301447.s004.xlsx-UAB30_UAB110_DEG_overlap-Supplemental_Table_1d
Genes (862): SAA2, PRRC1, BNIP3, ALDH3B1, ESYT3, RAB11FIP5, ITGB8, CYP4F3, AMOTL2, NEDD4L, MAPKAPK2, SPTLC3, CENPT, KRT10, FOXK1, USP22, HDAC7, H2BC4, CDCP1, RARRES1, IDH1, ABHD4, QPCT, ATP1A1, SCNN1G, TEAD2, BCAT1, ST3GAL1, ERO1A, YIPF5, MYPOP, POF1B, CEP76, EGLN3, LASP1, C1orf116, CLDN8, HSDL2, SHROOM1, FAM3B, TLL2, ASAP2, GALNT14, ABHD12B, MUC16, ITGB6, USP54, TM4SF1, FRAT2, PPP1R8, MLLT6, CEMIP, GJA1, ATAT1, CORO2A, SEC14L2, MUC20, CHCHD10, LRATD2, TYRP1, IER2, PPM1K, PSCA, ACSBG1, PLAAT4, HES4, LARP6, HELZ2, SLC8B1, TMBIM1, TTC3, RGS20, LCE1C, ZNF362, DUOX2, CBX6, ARHGEF40, GMDS, TNS4, SEMA4G, CXCL6, FASN, NET1, ARPC3, ZNF503, ACTR8, GLB1L2, PTPRF, WNT3, PXN, ADTRP, BCL2L11, PRKCZ, PTGS1, VMA22, H1-2, RFFL, PPP1R15A, LAT2, CCSAP, PWWP2B, CSNK2A2, TSTD1, SLC30A2, AKT2, EXPH5, LRG1, TMEM116, AIF1L, TAPBPL, TMPRSS11A, PFKP, ITGB5, AHDC1, SLC5A1, ZNF107, TTC39B, IL1R2, HS6ST1, SLC15A2, SSH3, ZDHHC7, SPSB1, CD24, TACSTD2, CDKN1C, CCDC80, BZW2, CDH3, CPLX1, TSLIG3A, NFE2L3, NATD1, CCNG2, TSPYL4, MTSS2, LRP10, UPP1, UBE2H, GNG4, MAB21L4, FAAH2, ARHGAP29, RILPL2, SUSD6, ABHD11, IGFBP4, UPK2, SRPK2, IL1RN, ADIRF, TMC4, ARAP2, PLAAT3, P2RY2, GGCT, TRIM17, CMTM4, NOTCH1, ECM1, SECTM1, TMPRSS11B, GCOM1, NR1D1, TRIM8, DSC1, LGALS9, TMC5, CRACDL, TBCB, MTCL1, LCE1B, PGCKA1, KLK1, HAGH, GCHFR, ARL5A, ABHD6, NIPAL4, SLC19A2, XKRX, GPRC5A, LIPN, GNE, DGKA, LYPLA1, ATP5MG, CD46, KLK8, RHPN2, SLC1A6, GFPT1, KIF1B, IL18, PAWR, KRT4, DDIT4, LAMA5, ELOVL3, CRCP, PHLDA1, PSTPIP2, BHLHE40, CALM3, SLC17A5, TJP3, TDP2, TFCP2L1, SPAG1, GCNT3, TNS1, ADAP2, NEIL1, GALM, TMEM109, DUSP4, S100P, NDUFB7, L2HGDH, BEX4, EYA2, FMO5, CDCA2, B4GALT5, RNF207, FAM3C, APOB, SDCBP2, ZSWIM4, PLA2G2A, LPIN1, HRH1, LTBP2, GATA3, NTN4, SPTSSB, SELENBP1, NRDC, KLHL18, DUSP16, AADACL2, TSPAN1, ARL8A, IMP3, PEX3, NAA15, RNF227, TNFAIP2, LCE1A, RMI1, LYPD5, LCE3D, SULT2B1, EPB41L4A, SLC19A3, PMEL, LGALS9C, S100A7, PSAPL1, TCHH, SRF, KBTBD11, ASCC2, SOX15, FAR1, ZSCAN29, TSPAN5, SLC13A4, RAI1, HARS1, CAMK2G, STK25, CARHSP1, PYDC1, PAPPA, NDFIP1, TRIM23, FSCN1, ATP9A, NFIX, GNAL, EHD3, XCR1, IRF5, STN1, SOCS3, SLC20A1, MSMB, RAB11B, LDLRAP1, CEACAM1, MFSD6, RPS26, GADD45B, EEF1B2, MPZL2, TMEM219, TMEM167A, NT5C2, CARD18, SPRR2G, BCL3, MLLT11, C5orf46, LIPE, ZNF589, ABTB2, RIPOR1, TBC1D2, ATP6V1A, MYO5C, ANXA11, MYEOV, LRCH1, MTA2, F11R, LIPH, LCE6A, FLG2, NR1D2, SACK1A, KRT31, VWA2, FTO, VSIG2, SLC60A2, CDR2L, GPR15LG, ELOVL7, RPRML, CXCL17, SDC4, PCBD1, ADGRE5, FUCA1, ALDH1A3, PTGER3, BCL11A, CCDC12, TYRO3, SLC27A4, CREB3L1, TAF1D, FSTL1, TMEM37, NPDC1, RAB3B, CASP14, ETHE1, PSMA5, ELOVL4, UPK3B, CEACAM6, GLUL, IL38, PIK3IP1, MAPK10, UBALD2, TINAGL1, IRX4, DHRS3, C11orf96, ALDH7A1, TTC9, SLC61A1, ERCC5, LRAT, CYP2J2, ANKH, ZBTB43, DCN, AKR1C2, HGSNAT, ENO2, FIGN, RRAGD, KRT78, TRIM11, IPMK, RPTN, AADAC, MOCOS, SEL1L, GPCPD1, LZTS3, ADGRF1, NUP58, RHCG, DAP, SLC35F5, SPNS2, RNF145, MACF1, TSC22D3, RAB5C, SEMA5A, SWAP70, SLC39A11, MORC4, RUNX1, SLC25A25, SLC16A10, LRRN4CL, ANXA2, POTEE, NEFH, SAMHD1, GALNT12, DNAL4, CPNE2, HS3ST1, ECE1, GABRP, TNFSF9, CHST15, PRPSAP1, MUC1, CLCA4, IL36RN, RHOB, KRT15, ELK3, SLC60A1, RAPGEF4, RGMA, B3GALT6, MAP3K8, MAX, PRKAB2, STC1, HOXC10, LCN2, FN3KRP, TMEM86A, SHB, SGPP2, SLURP1, GARS1, QPRT, SUGP2, CYSTM1, SLC8A1, SORBS2, PGAP6, MDM2, DEPP1, GCNT1, B3GALT5, SMIM3, MFAP3L, SLC35E4, ST3GAL6, CLDN7, GOLGA3, TNIK, CAMKK2, MBOAT1, P2RX7, CLDN1, CHORDC1, PLA2G4E, TMEM203, SPRR2E, SLC39A6, BID, STX16, FUT3, FOXC1, PAG1, CNP, SLC37A1, ID4, BICDL2, IRS1, FUT2, SPAG17, MTPN, CX3CL1, TPBG, LIPM, BTRC, FAXDC2, RBM47, TRIOBP, PRSS27, RAC2, CDHR1, CAT, SLC25A20, C14orf132, DTX4, ELOVL5, ARSI, CXCL14, MECR, MAL, STRA6, CDKN2D, TPCN1, EIF3F, TMEM51, ATP7A, SMAGP, STS, TACC1, EMC6, FBXO32, IGFBP3, OAS1, RNF114, PLD3, BGN, CPEB4, SORCS2, NAV3, SNCG, HOPX, CST6, ATP2C2, CSNK1A1, XDH, ABRACL, TUBA1B, KRT77, PRKCD, SAA1, TTC22, ELMOD1, CCDC74A, CUX2, SGK2, SDR16C5, CEACAM7, DHX58, SLC7A11, SLC31A2, CDSN, RPS27A, ANKRD65, VSIR, PMEPA1, PRR15L, AKR1B1, IGFBP2, ELF3, LRRC8A, RBM22, ABCA13, FOXN1, PNPLA2, IRF2BPL, ME1, IRF1, CFAP263, SPIRE1, SMPD4, CASTOR1, MDK, PITPNC1, PRSS22, CACNB4, SNTB1, PPFIBP1, ASS1, REC8, RNF182, IER3, COXFA4L3, SERPINA12, MNMIP1, MMP1, CYP4F22, ARHGEF26, RNF126, IDE, ARL5B, RAP1GAP2, SAMD12, CRISP3, HIF1A, EPHA2, SERPINB1, CIZ1, PADI1, TMEM123, TST, SLC26A2, PBX1, INPPL1, SNX16, KRT16, HAL, LHFPL2, SQSTM1, CAMK2N1, IFRD1, KCTD4, BOC, VOPP1, SLPI, PITX1, PDLIM1, CDC50A, JUNB, BICD2, GAN, DCBLD1, KRT6C, IDH2, ANGPTL4, PPP3R1, CD63, CILK1, AQP9, CCSER2, OTUB2, LYRM1, PNPLA8, TIMP2, RBPMS, ALOXE3, IGFL2, WFDC2, RAP2B, IL22RA1, SRPX2, PDE8B, KRT7, MAP2, KRT2, ADM, CHCHD7, DDX28, CAPN5, TMEM8B, XPO6, SPRR5, ATP2B4, FILIP1L, EPHB6, MTRR, SUOX, BPIFC, ACP7, ZNF662, HCFC1, FCHSD1, CALB2, DNAJA2, STK39, NLRP10, DDHD1, NXN, MBOAT2, PLAAT2, BTC, TP53I3, MELTF, CPM, NAMPT, S100A12, TMPRSS4, MARCHF3, SMAP2, EPB41L1, MSRB3, C6orf15, ETV7, SPAG7, BLMH, GABARAPL1, WFS1, MAFF, SPTLC2, SH2D1B, PLEKHG3, MEGF9, AZGP1, TCF7L1, KRT19, KRT13, PRUNE1, MGAT4B, DUSP1, MIA2, MUC4, PTPRG, DLK2, ICAM1, SMOC1, MAPK14, RPL29, ID1, KRT8, DSP, RDH10, MME, FBP1, PFKFB3, UNC5B, TPM1, TGFBR3, CAPNS1, NIPAL3, DHRS9, ACTG1, DDOST, IL33, MYZAP, SCD, SLC30A1, SPRR2B, LRRFIP1, NCF2, DNAJB1, ATG9B, ARHGDIB, POU3F1, BACE2, MGAT3, CHMP4B, LGALS9B, PALM, CCN2, ZNF567, CLEC2A, MSRB2, CYP2C18, ABLIM3, PLXDC2, ANXA1, CMIP, SH3TC2, KCNG1, GAS7, EIF2S1, TLR3, DSG1, APOBEC3A, MTMR3, B3GNT3, KRT18, SEPTIN9, ST6GALNAC1, CYB5R3, ARHGAP24, CCDC92, MYLK, ROBO1, STK4, MUC22, SLC6A14, STEAP4, DDR1, PLIN2, IFITM2, FOSB, ENTPD3, TMEM62, ADAMTSL4, FBXO45, SRPK1, KIFAP3, MECOM, TSC22D2, GALE, SAT1, ARG1, GDF15, GPR157, NEB, ACADM, NUMB, ALOX12B, PDZD2, WLS, PSAT1, GMEB2, PXMP4, TPM4, SNRPN, CXADR, CSNK1G2, VTCN1, ARHGEF9, NR4A2, HOXA7, PIM3, EEIG1, EMP1, CDIPT, LRRC4, YOD1, FAM3D, GLIS2, BLOC1S3, CAPN14, AFMID, NFE2L1, MARVELD3, TACC3, HPCAL1, KDELR1, CALML5, MAOA, ABTB3, SLC46A2, YTHDF3, IL37, KIF3B, CMPK2, TMEM9, TSPAN6, SPRR3, GALNT5, CHKA, LYST, PSMD11, MUC21, ARHGAP27, FLG, ZMYM3, CCNDBP1, PRKG1, A4GALT, MLPH, FNIP2, CMTM7, OR4D9, CD14, NIBAN2, SBSN, UNC93B1, ACTN4, TRAF4, KRT1, VGLL4, ARHGAP26, CEACAM5, TRIP10, PLAT, BRI3, PTGES, LYN, RSAD2, DLX3, TMTC2, RORA, FBLN2, BCAS1, YWHAE, CNGA1, GPD2, ARHGEF19, SUN2, MYD88, GDA, ARF5, MYCBP2, PLAGL1, LGALS7B, CALCOCO1
